Gene lists read by software from the paper's tables and supplementary files (Rummagene). Names were converted to human gene symbols, whatever the organism studied; row order is not kept.

Genes (9): PCYT2, FASN, ACOX1, ACACB, ACSL1, ANGPTL4, FABP1, HES1, NOTCH1
Column: v1.xml-Table_1-Gene

Genes (391): AMPD2, SELP, CSF3, PKP3, APELA, SERPINA10, TCIRG1, BCAR1, SLC52A3, UMAD1, PLEKHM1, SIVA1, ARHGAP39, IFNL3, FOXF1, NKX2-5, SLCO1B3, FOXO6, FLVCR2, BNIP3L, NCOA5, MARVELD1, CLIC2, TMEM132E, LOXL1, RHBDF2, PHF19, TNS1, ENG, NPHP4, C5, TYSND1, ITPRIPL2, FBXL14, CC2D1A, NCKAP1L, NOTCH1, BLK, ZNF503, XYLT2, ADD2, KAT8, ANKRD11, KCNN3, NKIRAS2, HSF1, MFSD12, SH2B3, DZIP1L, LUM, CHIC2, ZBTB7B, NAV1, EPHB3, ODAD2, STK10, P2RY4, PCBP2, SSH2, POLR2K, HOXB4, ARHGAP25, HEPHL1, SLC7A2, MAX, IRS2, ARID5A, GAB2, NPDC1, LRFN1, LRRC15, HIP1, SERPINA3, ZNF687, TMEM9, MSMB, ZFPM1, SEMA3B, NCOA1, S1PR2, CELF3, CFH, KITLG, MTPN, ALDOA, GNG4, CWH43, SRC, GLIS2, FOXQ1, MMP9, ZNF362, KCNIP4, ZNF142, UNC13D, SGCA, MCOLN2, PRPS2, FCHO1, NCOR2, SLC2A6, TRIM9, OGDH, APEX1, B4GALT2, TBC1D10A, SIDT2, PNPLA4, MGAT4C, SLC43A3, ATN1, SMAD4, MIDN, GPM6B, PRMT2IP, PRKCB, TUBA1C, NR1D1, TTR, INPPL1, ELL, GPR61, ZSWIM5, LIPC, ACKR4, SOX7, RNF24, TCF4, CNIH3, CPT1A, CDCA8, PIK3R2, BCL9, NKAIN1, ASTN1, PIK3R6, ELAPOR1, NRG1, GPR63, SSTR4, GTF2IRD1, TOR4A, GNAI2, IGBP1, FURIN, TLCD3A, MAPK7, CSPG4, BCL6, TMEM170B, LRP1, ZNF414, TTPA, PPP2R3B, ALDH3B1, ABCA3, ZBTB32, TACC1, USP36, DPF2, PPRC1, GDF11, B4GALT6, EFNB1, ATP8B3, RGS14, PCYT2, LRRC3B, OR52B2, EVPL, TNS4, MKNK2, HOXA1, PI4KB, DHX34, PPARD, FABP1, EPN3, EPDR1, CACNB1, MAP4, DENND4B, R3HDM2, ABHD14A, TMEM214, TLN1, ABR, CENPF, LHFPL4, ANPEP, DOC2B, ZDHHC5, TLCD4, PATL2, PIK3C2B, C2orf42, RALY, SSTR2, TBX3, TMC6, CDC42EP2, NTM, TBXA2R, FNBP4, ATXN1, INTS3, PDGFB, CDK12, ARHGEF11, ZMIZ2, FHL2, MYO18A, TCF7L1, LDB1, LRRC39, MYO1F, MGAT5B, BLTP2, NBEAL2, FOXP4, LSM3, RBFOX3, TESK1, TTLL10, POLR2A, HEYL, DLG3, DENND2D, MRTFA, FRRS1, DDHD2, GATA3, SLC6A8, PTK6, MADCAM1, FZD7, CIMAP1A, RASAL3, BCHE, HES4, POU2AF1, LRRC75A, MAN2A2, SPAG4, BCORL1, CNOT12, STXBP1, ACVR1B, TRHDE, IFFO1, ZNRF1, RUSC1, GABRG3, KANSL2, CEBPD, ACSL1, TSPAN12, F8, BOC, CDIP1, PLEKHH3, ACACA, SHISA8, MCOLN1, A2ML1, CASKIN1, LRRC19, ATF7, FGFR1, SLC8B1, IL21R, GPR183, VEPH1, P2RY10, CD248, GNB3, CAMK2B, ADAMTS15, VASN, CHRM2, MTCL2, HIVEP3, ZNF513, CHADL, RAI2, CRTC1, TEX261, QRICH2, LHX6, CSF3R, P2RX1, MAPT, ADAMTS10, GATM, CERCAM, DGAT2, RALGDS, STEAP2, ZNF609, ACOT11, FCN2, CP, FZD8, RBM14, SFRP5, MKX, SYVN1, AOAH, UBAP2L, CCR7, AXIN2, CEBPB, SASH3, CLEC2B, FASN, SERINC2, ARHGAP27, AFP, EMP2, HPSE2, MSANTD2, TLE3, LAMB2, GIT1, NFIC, IKZF4, CHRNA6, DVL3, RSPH14, DCAKD, SCMH1, FBXO42, TMEM216, RGS19, ACKR5, SIX1, RELT, PATL1, NPR2, MRPS18C, KANSL1, AHDC1, WWP2, SDHAF4, PLK3, KMT2D, MLLT6, USP19, AFF1, SHANK3, UFM1, MEX3D, STMN3, PGAP3, TUSC2, FEM1C, PLCL2, MICAL1, GLI3, ARHGAP44, SGSH, BICRA, DUSP4, FRS3, LMTK1, PLEKHG3, RAP1GAP2, RGL2, HAND2, INPP5D, SMARCD2, SP1, ANGPTL4, ENDOG, PLEKHN1, EPHA2, ACOX1, GAS2L1, COL18A1, VANGL2, MAST3, PLXNA1, ACACB, MUC5B, SSBP4, MTSS2, DNAH17, CDC42SE1, MAN1A1, TLR7, PHOSPHO1
Column: mmc3.xls-pcDNA-E14-vs-PCYT2-E14_filter_a-Symbol

Paper: PMC13634536
